Gene lists read by software from the paper's tables and supplementary files (Rummagene). Names were converted to human gene symbols, whatever the organism studied; row order is not kept.

Genes (1259): PTGR3, ANXA6, HJURP, SNRNP25, SKIC8, CHI3L2, SLC27A5, CYB5R3, FASTKD1, MRPS14, C1RL, IFTAP, NR6A1, FCRLA, VSIG10, STMN1, GAPDH, MINPP1, PDLIM5, RNASEH2C, KIF18B, POLR1E, RGL1, SLC38A12, VKORC1L1, ITGB1BP1, HDDC3, AP2B1, MPZL1, IPO11, IL2RA, HAUS1, PCCB, PTPDC1, AIFM2, RAD51, FRZB, AAMDC, PDE6D, TMT1A, ARHGAP30, ALAD, MCM10, CTSB, MTCL3, GLS, GINS2, ALDH6A1, ASF1B, PRMT2, C1orf162, OIP5, SLC38A10, PFKM, APOBEC3B, KIAA1217, CENPF, HPGD, ZNF609, SPATA7, PUS7, GTF2H1, P4HA2, DUT, BTN3A2, PAGR1, GSTZ1, CAMSAP2, CLCC1, NUDT7, RECQL5, OAS2, CBR1, RLN2, BICD1, PXMP4, GOLPH3L, PPP1R10, SLC25A20, RNASEH2A, MTHFSD, DFFB, CDKL1, BPNT1, STAU2, LOC389831, PTTG1, MRI1, MCM4, ZNF132, KIF26A, ALDH7A1, HDAC8, INPP5B, AURKA, PSAT1, CD180, MEAK7, PYCR3, CYP1B1, PXDN, E2F2, PRPS2, MRPL35, KLHDC9, ALDH18A1, PRXL2A, BIRC5, LMNB1, MCM6, TTLL4, HSDL2, MYBL2, RAB40B, SLC38A9, TALDO1, ZNF404, ZNRF1, CHEK1, ABHD4, ZFTRAF1, KHDC1, NQO1, ADAMDEC1, SPATA9, SAMD14, C6orf52, JRK, PTPRF, TRAP1, ANXA4, PHTF1, NME1, FCGR2B, DIAPH3, DYRK3, SKA3, XXYLT1, ABCB5, NUDT5, MAPKAP1, RUVBL1, ZNF93, CENPI, HCFC1R1, CENPU, CD19, E2F8, LRCH3, LCK, FOXM1, OAS1, JPT1, APOC1, MRPS33, MRPL52, CD46, RTKN, PEX13, NPL, KIF23, ECHS1, HOXB7, DIRAS3, MAP6, VPS53, DHDDS, SMARCAL1, HTR3A, RIMS3, TCF19, CENPW, WDR12, PIANP, PLIN1, RAD54L, ARPC4, DIXDC1, HPRT1, PPP1R1C, AIF1, TONSL, ANXA2, CELF5, NCAPD2, PARP9, GBGT1, C1orf21, RFTN1, RRAS, RAB15, ACYP1, PCDH1, CNTLN, MROH8, CPNE2, GLDC, B3GALNT2, TCEAL9, PLCE1, FAM162B, MYH10, TMLHE, CHL1, RPRD1A, LACTB2, ZNF789, CDC25C, SETDB2, PRL, DMC1, SH3RF1, POLH, NCKAP1L, KLHDC7B, DHCR24, USP18, AP1S1, FOXE1, TRIM69, SRD5A1, ZC3HAV1L, TRIM14, CD24, PARS2, SPAG5, VCAN, C5orf63, TRIOBP, CDC7, JAKMIP2, NCAPG, FAM186A, CXCL13, BUB1B, CDCA8, PLEKHA6, RRM2, POU2AF1, DSCC1, ACTA2, ADGRE2, FAM161A, POLQ, NR0B1, GATD3, PLPBP, CAMKK2, C21orf58, IGSF8, STX7, GCAT, DHFR2, ARHGAP18, FAM111A, KRT27, PCED1B, SELENOH, SPC24, TMEM107, ARNT, SLC25A19, MAP7, DCAF12, PLAUR, MEX3D, MSRB1, TYMS, ESR2, ROBO3, TPGS2, FGF7, ANXA5, TRIM6, TIPE2, IBSP, KIF4A, MYL6B, AK2, PTPN6, FLT1, SLC35G1, HOPX, BFSP2, NASP, HPF1, DHFR, CDC45, KLHL22, GPT2, EEF1AKMT1, PEX6, LSS, CDCA5, MUC20, NR2F6, LIMA1, NDUFB5, ZNF823, MAT2A, ACSL5, ZNF200, SLC35B4, PRR11, CTNNA1, DONSON, CASR, CDKN3, KNOP1, NDFIP2, VANGL2, CLSPN, NFE2L3, SMCO4, COMMD4, SHCBP1, ZNF174, EBP, CEP57L1, TADA3, ITGB3BP, SMIM14, TRO, ARHGEF6, POLR3K, OTUD7B, FES, ITGB3, SPRED1, B3GALNT1, VTCN1, SCRN3, GZMB, ACSM5, GPSM2, SAC3D1, C11orf24, ERI2, CD9, B9D1, ENPP2, IL10, HEMK1, MPG, SIRT5, KIF15, NQO2, SMAD2, ELP3, POLE2, PINLYP, SLC39A14, SLAMF6, IDH1, NEK2, TBC1D19, FIRRM, WDHD1, VANGL1, NEDD8, ZNF660, SLC16A5, CENPE, HS2ST1, C9orf85, ABCB9, RRBP1, SRBD1, ZNF594, AGTRAP, SGO2, TCAIM, ZMYM6, SOX17, PAPOLG, STYXL1, SH2D3C, SLC43A3, TDRKH, WDR77, MED18, REEP6, KIFC1, GINS4, ELOVL6, MS4A4A, PTGR1, TAF1B, ARHGAP31, NDN, ATPAF1, LARS1, SPARC, DLG3, TICRR, SNX21, STAT1, NUF2, ANXA3, CEACAM1, THNSL1, GAS2L3, MALSU1, ACTL6A, FHOD1, S1PR4, AHRR, SALL2, UHRF1, FRAS1, UQCC2, KIF5A, INCENP, LGALS3, KIF2C, ATOX1, ZNF572, FKTN, ATPSCKMT, SPIDR, CCNE2, DLGAP5, TXN, YEATS2, CPM, CPT1A, KCNK6, RFX2, CASQ1, POP5, PNP, SCRN2, BCKDHB, PIMREG, ASPM, RBL1, COA3, EBI3, TNP1, ARHGAP42, WDR62, C14orf132, FSD1L, FKBP9, GCSAM, DEPDC1B, XRCC4, RAB33A, LY75, NT5M, ASCL2, DNPH1, LRRC1, MPV17, WNT2B, ZBTB3, KCNC4, CD53, CLGN, RAB23, OGDH, PDLIM7, DGKG, MYL9, TK1, KIAA0319L, DPCD, TRMT2A, CEP162, GBP1, ARPC5, CASP6, CRIPT, ACTG1, H2BC9, CCNF, TPI1, SLC2A13, PIGN, MPI, IQCH, ELOVL2, PFKFB3, MAPK12, TBC1D8B, COX15, LIPA, TRMT1L, PDGFA, HSD17B6, BARD1, ZNF77, FADS1, POP1, ALDH1L2, SDCCAG8, DERA, MYO1B, RPE, DYNLL1, HROB, JMJD4, HPSE, ATXN7L1, WDR54, TMEM218, SLX9, MATCAP1, SLC39A9, ESYT1, CNGB1, ATP6V0A4, BLNK, MYB, LILRB1, MACF1, SPINT1, HNRNPA2B1, RMI2, DHRS9, SANBR, STRIP2, TNFSF10, CCDC61, UBE3D, NABP1, NUDCD1, CDK5, CLEC4D, ETFA, MELTF, RASGRF1, SLAMF7, TSPAN4, PCCA, NIBAN2, NT5DC1, KIRREL2, OXR1, HMMR, STK3, PDK2, SLC39A4, DUSP19, ENOSF1, NUDT14, FDFT1, CEP41, NFATC4, RRAGD, MAP2K6, DTD2, MTHFD2, ARHGAP19, H2AC6, PPFIA4, VPS35, L1CAM, LRP6, ATP2B4, CNTNAP1, CDT1, CCDC18, TBC1D24, GNA11, TUBB, SMC2, KIF11, SPC25, MRTFA, TMSB15A, RAB13, SMTN, NCDN, SPATA17, FOLR2, ALDOC, WDR76, ZDHHC16, GTF2IRD1, DRC11, TRIQK, CCDC88A, LDAH, PDAP1, PPM1E, CDC20, E2F7, COL5A1, ZNF850, PRDX1, DTYMK, SHQ1, VPS45, RAD51C, KCNA6, C3orf52, LDHA, UBE3C, CARD8, BATF, RPUSD3, SLC16A14, POU2AF3, ELAVL1, HELLS, KCNMB4, SERPINE2, ZC3H12C, ACP6, SETD9, CEP44, TBCK, CEP128, CCNB2, NUSAP1, MAP3K12, MAST4, PLS1, RAD50, RASGEF1A, PIF1, DMRT2, CDC42BPA, MEIG1, NOL3, SPATA6, ARV1, PKM, CENPO, TAFA5, BICD2, PTHLH, HTATIP2, HDHD2, NDC80, ENO2, TPP1, CPAP, POLA1, PPFIA3, GTSE1, IRF2, TMEM97, NLN, ATRN, GK, OSGEPL1, SYK, RECQL4, RACGAP1, NIPSNAP1, MVD, ENG, SKAP2, ANK1, VPS41, ODAD3, TBC1D31, PBK, CLDN23, RGS5, FJX1, APCDD1, ABAT, RAD51AP1, SLC26A6, SORBS2, RAC2, SLC60A1, P3H4, PFKFB4, WBP1L, ACOT13, ATG10, ZNF471, THBS1, METTL21A, CYBC1, CDC6, SLF2, GTSF1L, ZNF114, NAGS, UGT2B28, CD72, AURKB, AK4, FERRY3, SLX4IP, PDCD2, SSX2IP, RAD52, BHLHE22, ACOT7, HCLS1, ARMC9, MRS2, C5orf34, NCAPH, CNPY2, ODF2, BOLA3, MAPK11, FBXO22, AKR7A2, MMAB, FANCB, LYRM7, CKLF, MIF, SAMD9L, CDC25A, TBL1X, DHPS, JAK3, OGG1, GPR137B, INTS7, MVB12A, CD300C, PHB1, QNG1, RNF130, PIGF, INTS3, NEDD4L, CHAC2, GPER1, ARHGAP22, RASSF4, MRPL57, METTL13, GTPBP10, GPR180, TTC39A, TMC5, ADAMTS18, SLC31A1, VRK2, NT5DC2, ALPK2, PLGRKT, HINT2, PLSCR3, EAF2, RMND1, NUP43, AKR1A1, RTKN2, ZNF765, PKP4, RTEL1, CD1C, PSRC1, FANCA, HK2, SS18L1, ARHGEF39, PCBD1, PLXNB2, ZBED8, C18orf54, DRC4, NDUFAF3, APOLD1, PCLAF, NREP, CCDC13, SOX30, FERMT3, GPRC5C, PIN4, AMOTL1, VKORC1, RTN2, AGO3, POC1A, SRR, DES, BRCA1, SLC35H1, RAD54B, THEM6, RSU1, M6PR, CCNB1, CASP2, SKA1, FLCN, NAPEPLD, CDK2AP2, BRI3BP, BID, ARF3, METTL15, PHF19, ADSL, KIF24, BTN3A3, ORC2, TSPO, GATM, NR1I2, PYCARD, ESPL1, PDCD6, KCNS3, TSEN54, PAIP2B, CBX2, FAM216A, PPP2R1B, GSTM4, NSD2, CRACD, CDCA2, DECR1, HIBCH, ALDOA, NDUFC1, FADS2, MBOAT7, TRAF3IP3, NUDT22, CARD6, ORC6, LXN, RPS6KA1, MSRB2, RPS27L, VWA5A, BLVRB, IL40, ITGB2, PANK1, IL10RB, NDUFA11, EVI5, CEP43, MFAP5, DPYSL2, FBN1, NSMCE1, MEF2C, GRK3, ERCC6L, DOK3, EXOSC3, UBAP2, NUDT6, KIF14, ARL17A, PRKAR1B, PAM, RFESD, SLC17A4, HDAC1, SLC26A7, EPOR, NAPRT, SORD, NADK, KIF20A, IFIT1, TOX, TCHP, CAP1, ARL10, SCN7A, DCBLD2, ARMC10, DPAGT1, PSG4, IFI30, TM7SF3, PRELID2, PCYT2, TMEM182, ZFP41, SLAMF1, PALLD, MELK, ARL11, CKAP2L, MGAT3, FKBP15, LMO2, RNASEL, ASB13, SCD, TPMT, IMPDH2, MYCBP, TRIM5, DEPDC1, GAS6, KDM4C, LDLR, ABRACL, MECOM, C1GALT1C1, TMEFF1, PNPLA3, ATXN10, DGKZ, ZNF358, TSHZ2, TBCD, GUCY1B1, BNIP3, CORO1A, SENP8, PUS10, ABHD17C, TTK, AGXT, ZFP64, HLTF, OGFOD2, CABLES1, PSMB9, IGSF3, DTL, ZWINT, FAH, GM2A, ACOX3, CCNA2, PREPL, KPTN, PTPN18, ADM, MTHFD1, HESX1, PLA2G12A, CCHCR1, FCRLB, GALNT5, LCP1, GID4, CFAP54, G3BP1, PLSCR1, SQOR, GCC1, TOP2A, PDE6B, DNASE1, LRRC34, DBF4B, GART, TCL1A, SLC25A40, AGFG2, TMCO6, TRIM9, TMA16, DNAJB6, SMARCA4, CLIC5, KCNK1, TMEM106C, FBXO31, CR2, LRRC18, ABHD2, ERCC8, RWDD2B, CENPN, GPALPP1, CTNS, WBP2NL, JAM2, FKBP1A, SLC44A1, LIMK2, HMGCR, IFI16, ZEB2, MOSPD2, BZW2, DTNA, TM6SF1, BCAT2, ALG10, NPR2, ZNF691, H2AC11, CGNL1, ABHD6, PRPSAP1, CD274, GLRX, CAT, LAT2, ENO1, EXO1, MEST, OAS3, TFDP1, TGFB1I1, IFI35, BUB1, ANKH, H3C10, PDZD11, COQ5, BCL11A, CKS1B, DARS2, TRAPPC12, LAPTM4B, EPRS1, RER1, ZKSCAN3, RPA1, HSD17B4, MTIF3, CIP2A, PCNA, CALML4, TMEM161A, H4C3, PCBD2, PTPRR, CAPN6, CISH, KLHL23, CBR4, MGST3, UBE2C, PRDX3, PDIA4, RHBDL3, SCLT1, RGS10, HSD17B12, HMGB2, UBE2T, GPR19, CASP1, LRTOMT, TRIM46, PRIM1, GGH, BIK, SIRAL1, HES2, TRIM25, VMP1, TMEM79, CENPK, PIGM, CDCA7, BEND7, CLNS1A, THYN1, SNCA, CAMKMT, NEMP1, RIDA, PAICS, NUDT13, KCTD12, CENPA, PNPO, TMEM163, VDAC3, NAGA, NEK9, BMAL2, MCM3, NTN4, GNGT2, SLC16A3, TMTC2, DENND2D, ARRB1, PRMT7, UNC13D, BSPRY, GPX1, PEX11A, FIG4, UGDH, SP140, SLC19A1, WLS, SLC25A11, GINS1, CETP, ELP4, MRPS11, IKZF1, SYNGR1, H2AC14, EPS8L2, CCDC15, CNTROB, PPT1, CSTPP1, TREML2, CAMK1, EHD3, DCAF7, OAZ1, CCL22, NDUFAF7, LRP8, TOR1AIP2, PPFIBP1, HIBADH, ST6GALNAC5, L3MBTL1, IFT56, ZNF85, KHSRP, DHRSX, CEP55, CD96, PLXNA2, GLMP, PLK4, CCDC34, THOC2, ATP11C, ANLN, RNF170, NHLRC3, KLHDC1, SCCPDH, FDPS, ANP32A, ANAPC16, CYB561A3, MYLK3, MARCKSL1, NMRK1, LTB4R, FABP5, ALPK1, BRIP1, SLC25A43, BCAT1, CDCA3, H3C3, MACROD1, FZD2, GGCT, TMEM14A, TPX2, TNFRSF9, UBFD1, PML, GTF2H4, ARMCX2, GPR82, DMAC1, IFNAR1, PRIMPOL, SYT17, MPND, POLR1G, MKI67, BMP2K, MSH2, VEGFA, DPP3, CTBP2, MAP3K6, SKA2, ABCC5, HDDC2, CDK1, SPA17, FUT7, LRG1, PPCDC, DENND6B, ZNF248, MAD2L1, EYS, CPOX, GCHFR, WNT6, TBCE, QTGAL, CTSH, ESCO2, SGK1, OSTF1, DACH1, KHK, SCD5, EFCAB3, DTX3L, TROAP, FBXO43, ZNF234, ICMT, TFB1M, SMC1A, CCDC125, PARP1, AICDA, TRIP13, CRISP1, PSPH, CANX, PUDP, FAHD2A, SHLD1, ZNF382, ZNF506, ARPC1B, RNFT2, LPXN, AOPEP, PXMP2, UNG, ALOX5AP, CYSLTR1, CTDSPL, PTPN9, FH, EGR2, FKBP4, SELL, LPAR5, CWC27, TOMM5, CAMSAP1, PDE4DIP, WDR1, RAB3B, ZBED2, CEP250, SIAE, FGD2, CCL4, CCND2, ERO1A, LY96, MND1, TOR4A, WDR59, AGPAT3, FANCI, MBOAT2, WDR3, SIRT4, PRDX2, GSTP1, FANK1, H1-3, ENTPD1, LYAR, METTL3
Column: srep17957-s4.xls-Sheet1-FCD5_-__Up
Caption: Supplementary Table S3

Genes (936): CDKN1A, ICOSLG, MAL, ZBTB24, ARK2C, ARHGEF7, RRP12, ADAMTS5, CD69, NOL4L, BTG1, DDX49, KLK15, DENND4A, FTH1, PSMG4, ABCG1, MAK, STK38, RANBP10, CAPN13, EFHD2, SLC9A1, PBXIP1, CMTM4, YPEL5, GLIS3, ZNF329, IFRD1, COX19, IL6ST, GATA4, KCNK10, TBX1, FAM117B, AREG, SLC6A19, OR2M4, PPM1B, HERPUD2, RHEB, RAB11FIP2, AOC3, JMJD1C, DDX19B, P2RY14, FOSB, SVEP1, PPM1A, EIF4A2, CSHL1, HNRNPH3, SSBP2, OSBP, RAB18, PHF1, GUCY1A2, ZNF331, SPOCK2, NLGN3, DCAF8, TERF2, SIN3A, BRWD1, CYCS, MED6, SLC24A4, VIL1, LRRC4, GRIA4, MAP9, CIRBP, ZFP36L2, ZNF350, KAT6A, CDC42, DTNB, PPP1R15A, JCAD, CD8A, SPATA2, ARIH1, PHC3, DEFB114, CFAP210, ARHGEF40, A1CF, TRAK1, CMKLR1, NBEA, SALL4, CXCL8, TEX11, STIM2, BTBD7, WDR48, SARAF, KCNJ8, TTC7A, GPRASP1, FGFR2, MLLT10, SP3, RNMT, HNRNPA1, MTMR6, MEF2A, ADAM33, APPL2, TOR3A, RNF138, SNN, RGS7, SMCHD1, CD80, ABCB1, NFKBID, NDUFA10, FEM1B, ABHD13, IFFO2, TCF7, COL6A1, KLF2, DUSP8, RHOBTB1, DCTN2, GAB1, MMP24, RBPJL, CDC14A, HTR3B, LHX3, MYADM, SLC11A1, PHLDA2, JARID2, TAGAP, EGFR, KLF14, KDM7A, KPNA5, INTS4, DRC2, TCF25, NKAPD1, TGFBR3, USP15, SLC6A15, PRDM4, TAMALIN, NDE1, CACUL1, SPOPL, IVNS1ABP, MYH2, SMAD4, EZR, ERO1B, IRS2, PCMTD1, TMED5, CNPY3, ECRG4, PTPRG, RSPH1, ZNF335, UBALD1, CSRNP3, PER2, DUSP16, PCM1, GABRB3, GSE1, IL1R2, AP1S3, FNDC11, PILRA, ARRDC4, ZNF821, GNRHR, SPG7, DHX36, TLE1, TVP23A, MTMR10, EPHA10, ZRANB1, OPCML, MAP3K8, MPP7, ADGRB3, CFTR, MEF2D, CIRSR, SEZ6L, ADNP2, ESYT2, TCF7L2, FKRP, GTPBP1, MBNL2, TRIO, PHYHIP, RIPK1, C9orf72, SLC18A2, TMEM88, CCDC50, LPAR2, RAB11FIP4, NDFIP1, POGK, DCP1A, ATF3, POLR3E, ZNF709, CHD1L, ZEB1, COMMD5, CD55, NAP1L4, PYROXD1, LOC728743, DSG3, CASP9, ARRDC2, BRD7, NDUFA7, SPATA22, RIPOR1, YES1, SH2D1A, TNKS2, SIK3, EDRF1, MYLIP, CAND1, NKX2-1, CAMK1D, MATN1, ATOH7, PSPC1, SAR1B, DST, PIK3CA, TGFB1, RRP15, CNOT4, BCL11B, SAMD8, TAF7L, RAB2A, EID3, GH2, EIF4G3, ZBTB10, RARA, RNF38, OPA1, AREL1, FGF9, ST18, MCF2L, PNO1, UBE2B, NIPAL4, YME1L1, CLEC4G, TXNL1, CYP3A4, SLC37A1, HHIPL2, OBSL1, PLK3, OR51I1, FBXW10B, GLRB, KLHL20, ITCH, RBM33, RBP2, TGM2, LRRN2, RIT1, LARGE1, EIF5, VAC14, NFASC, CUL4A, FERMT2, PID1, PIK3IP1, FOSL1, PTBP1, PARD6B, GTF3C4, TRA2A, SMAD7, GRID1, KIF1A, CLIP1, RGS16, FBXO33, RIN3, PRPF18, APBA2, ANXA1, NCOA3, MAX, CWF19L2, INO80D, DCLK1, COBLL1, UTY, PGAP1, ZSCAN18, WDR26, DLG3, SF1, LONRF1, ZAR1, PIK3C2A, ADAMTS2, CNIH4, TMX4, ZNF165, CSRNP1, HBP1, RBM48, PRKD3, DSCAML1, PVR, CARD14, HIPK1, TUSC3, FAM209B, MOB4, MYT1L, PELI1, GCNT7, ATN1, GRIK5, MAGEB6, NR4A3, PLA2R1, MPHOSPH8, CLRN3, AK1, ANKRD24, CALN1, TECTA, TP53INP2, USP7, CCDC93, PDE3A, CNST, CSH1, GNA13, MALL, KCNH8, SUB1, HERC1, VIPR2, KLF3, NSUN7, PPIL4, DSTYK, JUN, CD2, FAM24A, EIF2AK3, GNAS, JUNB, SGSM2, SH2B3, SPINK4, DEUP1, CXCR4, SULT1C2, RASGEF1B, GNA12, SON, ARID4A, RGCC, FOS, OR5P2, HTR4, SEC61B, TAB3, CNDP1, PLEKHA1, ING3, KDM6B, RBM8A, HOMER3, HHIPL1, PDE4A, RPRD2, GPATCH3, POLR2M, CLP1, SLC1A7, GORAB, PTPRF, PDE4D, MIDN, AHI1, ZFP36, GH1, SERPINE1, MTMR3, SIPA1L1, ATAD2B, SLC22A5, GNL1, OPN1SW, SYNPO2, CCR7, CTDSPL2, GGTA1, CRACDL, CHD2, EIF1B, CRAMP1, CUL1, DDX3X, KMT2A, CTBP1, PER1, DICER1, C4orf33, KHNYN, MYSM1, CFAP410, CXorf65, TNS4, PHF7, CXCL16, PCSK5, ITIH4, FOXC2, KDM5B, HBB, RHBDD2, TMEM45B, NGEF, SUSD4, TSC22D2, R3HCC1L, IL12A, NRIP1, SEC14L2, JMY, TLCD5, BAMBI, POLR1H, SOS2, APLP2, FOXP1, RGS1, RAPGEF2, SRSF3, CASZ1, IQCN, RNASEH1, POLK, PSEN1, ZMYM5, HYCC2, ZBTB21, GAS2L2, SLAMF8, INPP4B, FAM199X, LATS1, L3MBTL3, PRR15, PPIL6, CDK6, DLG2, ZZEF1, KLHL24, RB1CC1, EGFLAM, SART3, TRIR, ITPKB, YY1, SNIP1, FOSL2, ITK, KLK2, VSNL1, KCNK7, MVB12B, HEPH, CSNK1A1, ENY2, PTGS1, AK5, CLU, NAPB, ARHGAP24, PTBP2, SLC49A4, CLCA2, IL6, SIAH1, PCDH17, SAXO5, EPPIN, AP5M1, IQSEC3, TNFAIP6, BCL2L15, SSH2, PDCD4, B4GALT1, RRP7A, MDM4, BAG4, CRY2, LRATD2, ORM1, USP12, NUB1, ETNPPL, FXYD3, HTN3, FNBP4, SNRNP200, JUND, CFAP69, BAIAP3, USP42, NACA, IP6K1, CALCOCO2, ZBTB44, INTS10, TAPT1, TAF10, HEXIM1, UBXN1, CD3D, TEAD2, KPNA4, HECA, NR1D2, COPS2, PCDHGA11, ZXDB, KLRB1, SPRY1, MTRFR, TF, HNRNPD, AKAP8, C5AR2, BRAF, IBTK, VPS13D, H3-3B, DCUN1D5, SNED1, STK17A, ZNF274, LOXL2, ZNF479, SLC3A1, OTOF, EFNA2, RC3H2, RCHY1, LMTK2, ERBB4, PDE4C, FMNL1, ZBTB43, HIVEP1, PAFAH1B2, HLA-F, SPATA32, GPR173, EIF1, IRF2BPL, ZBTB16, TFG, TXNIP, CFAP53, ITGA2, DLGAP1, ARG1, NEXMIF, ARL4A, HERC3, DCUN1D1, ZNF639, ACSL6, SPAG9, KDM5C, TSTD2, TRAF6, PPP2CA, FYRD1, ACOX2, LRFN5, FAM169A, ERMN, MAFK, DUSP1, TAF5L, SLC9A8, POU2F3, MTO1, METTL16, HSPA9, SRSF11, CLEC4F, COX4I1, LCP2, GPR171, MTMR12, TBX5, PIM3, NKAIN4, SCNN1G, FBXO3, VIM, CD6, SMURF1, CDS2, C2CD2L, RBM39, PPP4R3B, TRIP11, SKP1, WDR20, SGSH, RICTOR, CREBZF, TRIM50, RBBP6, REM2, EREG, VPS13B, DYNC2H1, WDR86, TSC22D3, AFF4, NR4A2, GOLGA4, NR4A1, AKIRIN1, NDUFB4, MIPOL1, BBIP1, WNK1, MSTN, GIMAP7, MSI2, NR1I3, PCLO, PPTC7, FOXP4, ARAF, USP8, MMP16, CYTH3, CHPT1, VCPKMT, DLL1, CHMP1B, N4BP3, CYLD, QKI, TPBG, CFAP45, PHLDA1, PEX5L, RBM38, TMF1, MSH6, LRRFIP1, CCNL1, MFAP3L, DNAJC27, NOG, DDX50, ZFYVE16, CRABP1, CWC25, RYK, HNRNPC, ABCA1, PCIF1, DPYSL5, USP38, DUSP10, CCDC91, TRAPPC4, EQTN, FOXA2, BACH1, NMT2, RHOB, ATP2B1, ICOS, EGR4, LZTS3, KDM6A, ACTR3, KLF6, ELK4, ZNF3, ZNF385D, MMP28, MED23, CYP2C9, USP30, TNRC6C, TNFAIP3, ZNF638, HELZ2, RPS6KA5, EML4, SORCS1, SPON1, NELL2, MEGF6, TSPYL1, TNFRSF25, HNF1A, PRKRA, GOSR1, AGAP3, TCP11L2, SRSF8, EFNB2, RAB7A, RASGRP4, CYRIA, UBR4, VIRMA, YTHDC1, SENP6, FBXO10, CLDN19, PPP1R2, ARFGEF2, EPSTI1, RABGAP1, RGS2, PATJ, SKIL, DNPEP, RAB22A, RNF10, NFKB2, CFAP126, CD28, FFAR1, IRAK2, FGF18, IL7R, ANKRD44, KCNRG, ANKRD11, SGSM1, RSPH4A, SCARB2, IDS, OGA, LTK, APOM, MARCKS, KY, NNMT, ST8SIA2, CDK16, FKBP6, IRF1, AUTS2, PDXDC1, MAPK8IP3, NAA16, TGIF1, LMNA, NRP2, FBXL14, ARSI, ZNF394, CSH2, WIPF1, H1-6, COL1A1, CD5, UBE2I, GATA3, CNGA1, RREB1, DDX3Y, SH3D19, WHAMM, ZFY, MUC4, RSF1, BMPR2, COL14A1, RUNX1T1, RAB21, SEC61A2, FPR3, TBX2, ZNF703, KLF9, RERG, FOXK1, TAS2R50, RGL3, SLC5A12, ZNF324, ETV3, DCTN4, MAGI1, BLTP3B, FOXN4, VAV3, TPP2, ATG14, CD44, CCDC198, B3GLCT, MMP1, PRNP, ZNF551, DCAF16, CH25H, ZNF571, AHNAK, CALCA, BCL2, SNX9, BSDC1, PMAIP1, CHD7, SQSTM1, PRR7, IFT57, SCARA3, AFDN, MGAT4A, GABARAPL1, KCNJ3, IFT22, TMEM67, MED13, CALD1, ARF1, RAP1GAP2, CTCFL, CCDC66, PSMD11, ABCC4, GRIN2C, RNF103, MEX3C, HUS1B, RANBP17, CELSR1, MORN5, GDNF, VSIR, SCNN1A, ERCC4, GNAQ, TMEM63B, CCNJ, KLF11, FYB1, FRS2, CREBRF, BTF3L4, LSMEM1, FCER2, KPNA1, PTP4A1, ZNF496, JAM3, GNMT, CASR, S1PR1, NECAP2, MET, FOXA1, TRAF4, GAB2, BLTP1, MTSS1, TRAT1, IKZF5, LRRN3, KLF4, PDE4B, IREB2, ARID4B, MED31, ZXDC, STARD10, TMTC1, ARL5A, CGRRF1, PRKAR1A, HES1, NDUFAF5, MLF1, PTPN5, GPR101, FBXO42, KLF7, TMEM221, LZTFL1, VAMP2, NUP88, LDLRAD4, ZBTB22, CRIP2, ELL2, GABPB1, CRTAM, MXD4, PHF21B, BORCS6, PPP1R3C, TRPC6
Column: srep17957-s4.xls-Sheet1-FCD3_down
Caption: Supplementary Table S3

Genes (1164): IP6K1, CASD1, RPAIN, ENY2, ZNF853, ATXN7L1, CDK5R1, CACNA1G, RSBN1, C1orf116, AAGAB, GPR4, SLC3A1, SOCS5, ABHD17B, TFE3, RPL27A, EID3, KLHL2, SNX8, FBXO42, SIN3A, APLP2, GTF3C4, REL, KCTD10, HHEX, ARHGAP24, SLC6A6, CDC42, FAAP20, ZNF165, IKZF1, DNAJA1, RNF138, EGFLAM, TYW5, KDM2B, ZNF746, TGFB1, DUSP8, KDM7A, MTMR12, ID1, MSH6, ABR, FBXL14, FYTTD1, TUNAR, LDLRAD4, SIAH1, HELQ, TANC2, CD69, PRNP, ACSM3, SLC25A33, UST, SGSH, IRS2, APPL2, IFIT2, LAIR1, JUN, LPIN2, CCDC169, FCER2, PGAP1, ARRDC4, NAP1L1, MGAT4A, VEZF1, SSH2, TP53BP2, OSM, TAB3, PCIF1, ABTB3, RAB21, TGM2, HLA-DPB1, KDR, GIMAP1, TLN2, MAX, PI4K2A, BLTP1, MAL2, KIF13A, RYK, MALL, PLEKHA1, OGFRL1, TRIM23, MTSS2, CALM1, PTK2, ZNF254, BTNL9, USF3, ZNF649, ADNP2, DDX20, ICOS, FOS, FFAR1, AP1S3, DUSP10, ELF2, SBK1, RCHY1, WDR20, PCBP2, IFIH1, TAOK2, MTPN, KIF9, MKNK2, LAMP1, VAV3, MED23, RPS21, CFAP20, CLEC11A, PRXL2C, STARD10, EPHA4, RBBP6, PATL1, KCNK7, RREB1, ARHGEF7, EDRF1, RNF10, HBB, MPP7, NT5E, PLK3, NOL6, DHX40, GATA4, BTBD2, OFD1, NDUFA10, KLF4, SQLE, RIOK1, NDE1, VIRMA, MIDN, TRPS1, DNAH14, RALGAPA1, DIPK1B, SATB1, N4BP2L1, PITHD1, ADGRD1, PRMT8, TMEM174, CCNL1, NCAPH2, RSF1, TRABD2B, RASSF3, SLC38A11, FAM167A, SPATA18, RRM2B, STC1, JOSD1, SLC39A5, IL17D, BST1, LRRFIP1, TUBA1A, TGIF1, TMEM131L, HOMER3, RGCC, CCDC93, TECTA, ETV3, USP30, R3HCC1L, SAXO5, GABARAPL1, TRPM7, SIK3, FRMD8, UBXN6, TMEM183A, TSPOAP1, AUTS2, ZNF331, NAA15, ING5, CDKN2D, B9D2, CHRNB3, SLC22A5, PPM1L, MMP28, NAF1, PRKCH, SIPA1L1, HERC3, ATOH7, MMD, ACACB, MOB4, RLIM, GPR132, TMEM231, ZNF548, RPL7, MPHOSPH6, SLC49A4, IFRD1, SOX4, NUB1, HES1, SON, PDE4B, ZBTB7A, TAF10, NSUN3, AP4S1, HERC6, USP15, TMBIM1, SMCR8, CIRBP, CCR7, GLRA3, DCTN2, CCDC6, CD55, SH2D1A, SNX29, SQSTM1, ZCWPW1, METRNL, CRIP2, FGF18, JHY, EGR1, MAPK1IP1L, HIPK1, PDE2A, GYPE, NGDN, ABHD13, KRT222, PURB, DICER1, NR4A2, TTC7A, FOSB, IL7R, AREG, GBP4, RETREG1, SSX1, CD74, QTRT2, RBP2, NALCN, APOE, SLC9A8, ZNF614, TH, PPP4R3B, AKIRIN1, QKI, LCE1B, CSH2, RAP2C, TMEM185B, ABHD12B, CDS2, CYTH1, CCND3, TP53I11, ERF, P2RY14, KIAA1217, KRAS, MTF1, CD28, SPINT2, GTF2H5, LARGE1, SERPINE1, RBM38, DCTN4, NRTN, SEPSECS, ZNF24, PLK2, INPP5D, CYLD, PCM1, QRICH1, NSUN7, ARPP19, SMG6, KCNG1, IL12A, RBM48, DTX3, TRPM6, NAAA, TTF1, ZXDC, WDR48, CYP2C19, TUBB2A, PER2, B3GNT7, GNAL, CXCL6, LATS1, RNF125, KIF1A, SPIB, SMARCA4, FAF1, POLR1F, MYNN, ETNPPL, RC3H2, PITPNM2, NRP2, FYN, CLVS2, CD1D, WIPF1, ZBTB18, TLE1, ARMCX4, PDE3A, CXorf65, FBXL2, TSC22D1, CNOT9, RBM8A, PIGA, DPP4, MGAT5, ZBTB43, TLR2, SRSF11, ARF6, EPPK1, SNIP1, RIPK2, RNF144B, ZNF777, AKR1C2, CD8A, TRAT1, ARHGAP32, BEX2, RHEB, TSPYL4, CXorf58, LRRC8A, KCNC3, PATE1, C4orf33, TSPYL1, KRT77, SPRING1, ANKLE2, ZNF703, DCAF8, RGS16, SAP30L, KLF6, NR1D2, ABCG1, CNTNAP3, PATJ, PAWR, DCP2, SRSF8, SPOPL, CAMK2B, PWWP2B, PSMD11, CUL2, ABCB1, CDC14A, ELOVL5, BCL10, IRF2BPL, CFAP210, OGA, LTA, LPGAT1, POLR1H, SLC44A2, FOSL2, SCTR, GALR3, GNG2, NR4A1, RRN3, DOP1B, CHML, EFNA2, SPTLC2, HS3ST3B1, LRAT, GALNT6, FOXP4, PCDH10, DSG3, LCP2, ZCCHC2, FMN2, ANKRD13C, SLK, ZNF597, YME1L1, NUP98, PDCD4, SF1, TNFRSF10B, CFAP300, GNA13, UBE2B, RASGRP2, EMC8, IQCN, ZFP82, C4orf46, MED26, EML4, RHOG, MTUS2, BAIAP3, BICC1, TIGD7, VPS13D, RADIL, PRPF18, IRAK2, ARID4A, WDFY2, KLHL20, POLR2M, RELA, RAB11A, CXCL16, EFCAB13, STK35, RGS7, ZNF669, MYOZ3, CRAMP1, TRAK1, SREK1, HSPA14, ULBP2, TNFRSF21, MAL, DCAF16, TNFRSF25, PARP8, ZNF256, ARHGEF40, CYTH3, SEC61A2, CFAP410, STK16, ZNF350, SAMD5, ATG14, CLTA, FAM241A, RGS1, TNKS2, KDM4B, CAMTA1, SPATA31E1, ZFP36L2, FYB1, MEF2A, CHST10, GFM1, BRD7, CSH1, DDX50, HECA, RRP1B, GCM1, RNMT, BHLHE40, TEX15, FARP2, HIVEP1, CBLL1, MTMR10, OPA1, RASGEF1B, JADE1, PPP1R3C, EIF1B, DNMBP, DENND5A, GUCY1A1, IFI44L, NCKAP5L, OSGIN2, NRXN2, KCNRG, NRXN3, RPL13, TPSAB1, CD8B, ABCC3, MAPK8IP3, ACTN1, SESN3, SPRY1, KLF2, SEC22C, MYADM, TBX1, BACH2, CACHD1, DNAI2, GAS7, CDADC1, KLHL24, REM2, ZNF461, ARMC8, ZNF689, TCP11L2, CIMAP1C, DTX4, FAM20C, STEEP1, RAB22A, NKX3-1, CCNT2, HNRNPDL, EFR3B, DDX3Y, TSC22D2, LCOR, ZNF619, KBTBD2, AREL1, HS3ST5, OR51I2, RFFL, CCSER2, ATXN7, FAM76A, NNMT, AMIGO1, ZBTB24, CD5, OPN1SW, SNRK, YBX3, MTSS1, PPM1A, ARIH1, KAT6A, RBM33, PLAAT1, CD83, STK17A, RNASEH1, TMEM63B, SLC22A7, AHR, CYP3A7, EPHA7, GHSR, PNLIPRP2, FCRL1, YTHDC1, SZRD1, GNA12, GALNTL6, IQSEC3, MED13, RCC1L, FEM1B, DIRAS1, FLT3LG, BCL2A1, TERF2, ADPRM, DNAL1, GAPVD1, PBXIP1, SPACDR, KLF3, GIMAP5, SLC26A3, GIMAP7, BTF3L4, PPP4R3A, EFNA1, ACTR3, CALHM6, PAFAH1B2, NUP88, KLF11, DCUN1D1, NIM1K, NAMPT, PPP2CA, ZNF317, NUCKS1, ADIG, MSTN, C9orf72, FRMD3, CA14, GNL1, OR2K2, ZNF329, GLUL, CTDSPL2, SLC17A4, CD200, TMEM151B, L3MBTL3, TIFAB, PPP1R15A, NADSYN1, IER5, UBAP2L, ZBTB44, LONRF2, ZNF516, COL1A1, BCL2, DYNLT3, WDR35, POLR2A, LARGE2, SGPL1, CD247, ACVR1B, ZEB1, MTPAP, CALD1, CWF19L1, NFIX, ANXA1, DYRK2, SLC75A1, DUSP1, RBMS1, BLOC1S2, RIPOR1, ZNF264, PTGS1, ZBTB16, ITGB1, TCEA2, DDX3X, AMBRA1, DHRS12, ZFY, OSBPL8, FSIP1, ARID4B, USP7, IL13RA1, CXXC4, RAB8B, STIM2, SSBP2, ZNF430, UBE2D4, HAVCR2, PYGM, AHNAK, EGR4, TRA2A, TCAP, PARD3B, USP27X, CNST, B4GALT5, RAB11FIP4, KCNH8, GCNT1, URB2, ITGB6, TREML1, CLU, PRDM4, UBXN1, HNRNPD, ANGPT1, EPHB2, IFT22, TNRC18, MFN2, NFKBIB, VCPKMT, ARG1, RIN3, DNAJC27, TANK, BLTP3B, RPL35A, EPHA6, POSTN, PHF20, DLL1, PERP, ZCCHC12, MECOM, SFN, SPOCK2, TMEM67, CUL4A, IL1RAP, ZC3HAV1, NMT2, CD22, DDX47, LSAMP, CBLB, EIF4A2, LYN, PLPPR1, SMAD3, BRAF, HMX1, JUND, DDX19B, LRRN3, CDH7, CREM, TRAF4, SPATA2, MYO15B, FOXP1, LZTS3, ESYT2, SESTD1, ATF3, LFNG, TATDN3, ATP11A, FOXP2, KLHL18, ZC3H12A, ZNF134, MAFG, IDS, ZNF639, MTRFR, SMAD4, CSHL1, NSF, TPM3, GFER, ABCB4, PMAIP1, BAG5, ZNF571, AKT2, ZBTB10, RPRD2, GH1, UBE2I, MLF1, BBIP1, PANK2, VSTM2A, SLC9A1, DDX21, CNPPD1, ITPR1, MATN1, SMAD7, PABPC1, SLC2A3, ARAF, LPAR2, MCF2L, NFKBIA, GPC4, CHPT1, TCAF2, CXCL8, SCML1, MPDZ, PDZD8, MAGEC3, PLCH1, MUC13, CDKN1A, AFF4, NCAM2, FLACC1, PER1, CD3D, ANK2, DNAJB1, CRTC2, CHD1, JUNB, CUL1, CD80, SENP6, ELK4, SMARCD3, SP1, SNRNP200, TET3, AGFG1, CTAG2, ZCCHC10, PHLPP2, DPH3, CNN3, ZNF829, RASSF5, LCN15, NMU, CNFN, CRACDL, PATZ1, CLXN, SKP1, NXT1, PELI1, ADARB1, NINJ1, CCDC127, EFCAB6, MOK, NDUFA7, HSPA9, ENAH, PNO1, NRARP, CNPY3, CHMP1B, IVNS1ABP, ANKS1B, NPHP1, MAP9, BTG1, ZG16B, CCL28, SLC5A12, NHLH2, RRAS2, ZIM3, EFHD2, GADD45B, ACTR2, DNM2, DHX9, ESAM, IFT57, WDR26, CR1, IGFBP1, H2AP, ZNF667, NIPAL4, JMJD1C, FKRP, UPB1, HNRNPU, INO80D, CSRNP1, SLC1A6, TCF25, SDHB, ZNF821, FAM117B, CFAP126, LOXL2, HBP1, FBXO21, CNOT4, WHAMM, MYLIP, GP2, BNIP1, DYNC2H1, DOCK6, EIF4G3, PRR7, HGSNAT, PPTC7, NR4A3, RCAN3, IFI44, CNOT8, UBR4, ARRDC2, PTP4A1, FAM169A, ARHGAP29, STRN, AGBL4, G3BP2, PELI2, CCNK, RUFY2, PRR5L, NFKBID, NFATC1, SOS2, FAM24A, ILKAP, RELB, RGL3, HNRNPC, ATP10A, AKAP7, AFF3, NRIP1, TRIR, RGS2, FMNL1, ZNF462, CLEC4A, OBI1, FGF9, MAGEE1, SOFU1, CRY2, FTH1, MAK, DLG2, ARL4A, RRP7A, LYSMD2, S100A13, CTBP1, SYNE1, WFDC9, SART3, SNX2, SYS1, SMIM24, METTL16, TAF5L, SMURF1, SNN, ATP2B1, IDI1, KIF5C, APBB2, LRATD2, ITK, CFTR, EXOSC6, AGAP3, DNAJA4, SRSF3, IL6, NFKBIE, RHBDD2, FRS2, KDM6B, CYP2U1, TGFBR2, KLK12, UGT2A3, WTAP, KRT7, SKIL, GPATCH3, HAPLN1, CD37, DIPK2A, TAMALIN, EZR, TP63, RAB11FIP1, SYNJ2, FOXK1, DENND4A, RNF41, SNX9, GDAP1, EPB41L5, FIP1L1, CDC42SE1, MAML3, UCKL1, SPON1, CEMIP2, ZBED4, NGEF, PLEKHA2, GCNT2, TP53BP1, RBMS2, ATAD2B, PIP4P1, NDUFAF8, CFAP61, YPEL5, CHD7, TAPT1, CGRRF1, NIBAN3, WDR86, LONRF3, ERGIC1, EPSTI1, SLC4A5, ARK2N, RMND5A, IRF2BP2, CXCR4, PLA2G3, CCT6B, GABRA4, KPNA5, ARSL, EIF1, TNNT3, LPCAT3, HSPD1, PHC3, NDUFAF5, ABCA1, ITCH, SETD2, TLN1, PIK3IP1, SYPL1, SPECC1, NFKB2, RABEP1, KIF16B, USP51, PHLDA1, TNFAIP3, PPIL4, FUT6, SLC13A3, VAMP2, SNTG2, EPB41L4B, IGFBPL1, RPGR, MVB12B, UBE4B, FBRSL1, GPRASP1, BLK, H3-3B, PTBP2, SORD, FEZF2, SGMS2, ZNHIT6, ARSI, SAMD8, LYZ, GABPB1, SCML4, HIPK3, CNR1, CMTM3, GEM, DLGAP3, RIT1, HLA-DPA1, LMNA, MYSM1, IL1R1, CFAP45, PPIL6, BTBD9, TSC22D3, AKAP8L, SLC9A7, BAG4, SLMAP, SH2B3, IRF8, DENND11, TENT5A, FNDC11, PIK3CA, SDK1, GNAS, PEX7, SP3, KCNH6, EEF1A1, PRKCE, MEGF6, DYNLL2, PCSK2, ARL14, MECP2, RARA, UBALD2, ZDHHC23, RCN2, CXCR5, PSPC1, PPIA, BCL11B, CASZ1, SCN9A, ZSCAN18, IFNGR1, S1PR1, ZNF484, RHOBTB1, SEMA7A, DUSP2, KCNJ8, ROCK1, ADH4, SRMS, AR, L3MBTL4, NELL2, DSTYK, ZNF324, ARMH1, ARHGAP33, COX4I1, HLA-DMB, ZNF397, ICOSLG, TEX35, CD3E, C2CD3, MTMR6, RPL15, MMAA, RAB3C, ZNF326, ARL4C, DISC1, ZNF426, RAB18, CA2, NFKB1, TBC1D22B, IKZF5, CCDC141, KBTBD11, TAGAP, TMX4
Column: srep17957-s4.xls-Sheet1-FCD5__down
Caption: Supplementary Table S3

Paper: PMC4675970 (part 2 of 3)
